Gene lists read by software from the paper's tables and supplementary files (Rummagene). Names were converted to human gene symbols, whatever the organism studied; row order is not kept.

Genes (85): DDX43, MAGEA2B, PRAME, ARMC3, TDRD1, RBM46, LY6K, GAGE8, LUZP4, FMR1NB, SSX5, MAGEC3, SYCE1, PAGE2B, FTHL17, SPEF2, SSX4, TEX101, NXF2, TFDP3, SPANXC, PAGE5, PAGE2, IL13RA2, MAGEA9, MAGEB1, MAEL, ANKRD45, ODF2, TMEFF1, CT45A6, MAGEA11, MAGEA8, HORMAD1, IHO1, SPANXN4, SSX3, MAGEC2, TMEFF2, CT45A1, CT45A3, MAGEB2, FAM133A, SPANXA1, DPPA2, SPANXD, SPAG6, SAGE1, XAGE1B, GAGE1, CTAG1B, OIP5, MAGEA3, MAGEA6, PAGE1, SSX1, CTCFL, SPANXB1, MAGEA12, TAF7L, PIWIL2, MAGEA1, CTAG2, SPAG1, CTAG1A, CSAG1, SPAG4, MAGEC1, MAGEA4, XAGE3, CEP55, COX6B2, CABYR, MAGEA10, MAGEA2, GAGE12J, GPAT2, TEX14, SPA17, BRDT, PASD1, TEX15, MAGEB6, GAGE2A, ACTL8
Column: 41416_2020_765_MOESM1_ESM.docx-0-Supplemental_Table_2_Cancer_testis_antigens_with_increased_expression_following_treatment_with_5AZA
Caption: seen for tumour burden assessed through weighing of the lungs at necropsy (Supplementary Table **1**)  Supplemental Material

Genes (99): SPAG9, PLAC1, SPAG1, PRAME, PASD1, RBM46, TFDP3, MAGEC3, SYCE1, TMEM108, MAGEA2, SSX1, SPEF2, CEP290, DDX53, CT47B1, MAEL, TAF7L, BRDT, MAGEA1, GAGE2A, SPANXB1, HSPB9, DDX43, TEX15, SSX3, ACTL8, PAGE5, BLTP2, SPAG4, SPMAP2, SPA17, IHO1, XAGE3, MAGEA8, CTAG1A, TEKT5, PAGE2, GPAT2, FMR1NB, MAGEA6, ZNF165, NR6A1, GAGE8, PAGE2B, SSX4, SPANXD, GAGE1, MAGEA2B, MAGEA12, ELOVL4, CTAG1B, MAGEA11, MAGEA4, MAGEC2, GAGE12J, FAM133A, SSX5, SPANXC, NXF2, SPAG17, HORMAD1, MAGEB2, LY6K, ODF2, TEX14, CTCFL, CTNNA2, MAGEA9, CSAG1, TMEFF2, MORC1, MAGEB1, MAGEA3, CABYR, SPANXN4, CTAG2, IL13RA2, DPPA2, CEP55, POTEE, SPAG6, XAGE1B, PAGE1, LUZP4, SAGE1, TEX101, NXF2B, CT45A1, MAGEC1, TDRD1, FTHL17, MAGEA10, COX6B2, ANKRD45, CT45A3, SPANXA1, MAGEB6, PIWIL2
Column: 41416_2020_765_MOESM1_ESM.docx-0-Supplemental_Table_2_Cancer_testis_antigens_with_increased_expression_following_treatment_with_5AZA_4
Caption: seen for tumour burden assessed through weighing of the lungs at necropsy (Supplementary Table **1**)  Supplemental Material

Paper: PMC7156464
